Paper: PMC9209484
Source: Rummagene, which extracts columns of genes from supplementary tables. Genes are given as human symbols even where the study used another organism, and not in the table's order.

Column: 41540_2022_231_MOESM2_ESM.xlsx-Sheet1-Unnamed_5
Caption: Supplementary data
Genes (5): GAB1, MAPK14, MAPK1, GSK3B, GRB2

Column: 41540_2022_231_MOESM2_ESM.xlsx-Sheet1-Unnamed_9
Caption: Supplementary data
Genes (6): PDK1, MAPK8, MDM2, MTOR, PTPN11, PPP2CA

Column: 41540_2022_231_MOESM2_ESM.xlsx-Sheet1-Unnamed_10
Caption: Supplementary data
Genes (8): SMAD3, SMAD7, MTOR, PPP2CA, PTPN11, PDK1, MDM2, RPS6KB1

Column: 41540_2022_231_MOESM2_ESM.xlsx-Sheet1-Unnamed_11
Caption: Supplementary data
Genes (7): SMAD7, SMAD3, PTPN11, PIK3CA, PDK1, RPS6KB1, SPRY1
